Paper: PMC8901817 (part 2 of 3)
Gene lists read by software from the paper's tables and supplementary files (Rummagene). Names were converted to human gene symbols, whatever the organism studied; row order is not kept.

Column: 13238_2021_860_MOESM3_ESM.xls-Exo_VS_Veh_hPMSC-Gene_ID
Caption: Supplementary material 3 (XLS 740 kb)
Genes (2310): SMC4, ATP7B, GSTM5, E2F1, PRSS3, FOXL2NB, FAS, PCDH18, CRYAB, DPPA4, ELFN1, NIBAN1, CLPB, PLOD1, ZGRF1, IL10RB, TRPA1, CENPM, GSC, USP18, RAD54L, CYTH3, TSPAN13, SPIRE2, SCFD2, FZD8, AURKB, TGFBI, CNOT12, VWA1, CHAF1A, PARP9, PNMA2, DDAH2, SORBS2, TRPC3, RGN, ISLR, PHYHD1, PARP10, SAPCD2, AMIGO1, ARSD, COL5A2, PPIC, NPTXR, PPFIA4, ZNF334, CEP290, C1orf198, TRIM36, FBXL18, TP53INP2, ZNF528, ENKD1, CBLN2, DMPK, LAMB1, CA5B, P2RX4, EXO1, VSTM5, EHBP1L1, MLPH, MYLK, TUBA4A, MAP4K2, CFLAR, ESPNL, KCNE4, PTPRN, ANKRD45, RUNX2, UBTD1, KIF14, MLXIP, RXRA, EDNRB, ZSCAN31, TMC6, INAFM2, NSMCE1, CD81, TTLL5, SYTL4, WNK4, SLC7A14, KNL1, PDE12, CDH11, PTK2, G6PD, MCL1, TNFRSF14, VWA5A, TBX2, OSGIN1, PCDHB5, TRIML2, SMOC1, LCN9, TENT5A, LAMC2, RRAD, APBA2, DIP2B, SAT1, EPHB6, DIRAS3, SYT11, COL16A1, STC1, HGF, SPTBN5, CD274, FZD2, KYNU, ZDHHC13, MSI2, IRAK2, CNIH2, FBXO32, STK32B, TAGLN3, TXNRD2, LMNB2, VRK1, DMAC1, SOWAHD, CELSR3, MAP3K9, FN1, FRMD4A, CUTA, PLPP4, QPCT, KNSTRN, HSPA1B, LYPLA1, ANXA4, TMEM120A, TNFRSF21, DRC4, TALDO1, LRAT, ITGA6, OSBPL9, CALHM2, CD63, CDCA4, B3GLCT, TRAF3, ZIC1, RAB42, MARCHF4, B3GALT5, USPL1, OPLAH, MICA, CDC42EP2, SLC29A2, BASP1, PGM2, MLLT11, MMD, INCENP, DMXL2, RFC4, PFKFB4, PFKP, NDRG2, PTK2B, PLSCR4, ENC1, PALM3, B2M, GRAMD2B, ACYP1, GLI2, SYNJ2, SLC8B1, HSF4, WDHD1, IL17RA, HOXB2, LEPROT, NEK2, NPAS3, CSGALNACT1, TMEM229B, CIMAP1B, MATN2, PCDHGA10, CCDC188, NFATC2, KRT18, RAC3, PCDHB12, DIPK1B, MT1M, MCM8, ZXDA, AKAP9, HS6ST1, AIFM2, GALNT14, STX1B, AFF3, ARID5B, HJURP, GTF2IRD2, LGR4, DNAJB2, MTSS2, ZNF521, SIPA1L2, LAMB2, SLITRK5, CDC45, NTPCR, KCNIP3, TNFRSF19, MCM3, DCBLD2, NAB2, CYTL1, KCNS3, RHOBTB3, PAX9, STEAP4, CILP2, GLIPR1, FBLL1, PWWP3B, ADGRF4, SSH3, SHISAL1, SOX17, ECT2, MATN3, TSPOAP1, RPS6KA1, PDE7A, NOCT, ABCC4, VMO1, PAK3, BDNF, IQGAP3, DPYSL4, CCDC9B, RAB30, ADAMTS15, KLF9, FANCI, SHROOM3, MGST1, SLC25A43, ADTRP, FOXL1, PTTG1, TMEM200B, BGN, POU2F2, OAS3, SCUBE3, PLCB1, MDFI, KIAA1217, RNF150, GPC3, ARHGEF38, ZIC5, WRN, OLFML2B, AOX1, LACC1, COL21A1, CYGB, STC2, RASSF8, SPOCK3, TMEM102, ALX1, PRPS1, IFT27, DDIT4, MAPK13, KIAA1671, KATNB1, IFNE, PFAS, GTSE1, COL13A1, FBLN5, MXRA8, NSUN5, GALNT18, TMEM92, PRNP, PODN, MSRB2, DIPK1A, GPR155, IL15RA, SHOX2, AIG1, GPC5, FNDC1, ACCS, TMED8, FZD3, IFITM1, SDC1, AMOT, NXN, FOS, HBEGF, SULT1C2, FAM43A, ALDH3B1, FRMD5, EPHA7, CASP4, MMP16, GALNT16, CTSF, GPRASP1, RAB9A, APLP1, NCOA3, LBP, LHFPL6, SPRY4, GDF5, PTGR1, FYCO1, CHRNE, KLF5, NNMT, ATP6V1A, ST8SIA4, ASAP3, NET1, SEMA6D, SERPINF1, ZIC4, GPCPD1, KCND2, ADAMTS4, FES, SCG2, ZNF793, FNDC10, CERS1, ARHGAP24, XDH, KIF5A, PCDHGC5, IL27RA, DNAJA4, IRAG1, LGALS3, EDNRA, PTGER3, IRS2, DBNDD1, TSPYL5, GPRC5C, EPHA2, PSD, MAGEH1, FZD5, STOML1, ADA2, TREX1, AVPI1, PRSS35, SMC5, ABCA1, SPRY2, SIAE, APLN, SEMA6B, CDCA5, HMCN1, ALS2CL, PRRX2, INSIG1, PLCH2, PCDHA2, ADH1B, PSME1, ATP8B4, DPP7, PLPP3, DGKI, DENND3, SKA3, LRRC32, ECM1, SLC19A1, ATP6AP2, CCN4, ADCY1, FRRS1L, BRINP2, CKS2, FGFR1, CYB5A, NDFIP2, ETV5, CRHBP, XG, STARD10, RASSF2, PSMB10, SERPINB7, RNF175, PHF11, PTPRD, LAMA1, PLEKHM1, CLSTN2, SEPTIN6, NFIL3, PLEKHF1, NLRX1, LTB4R, PLP1, CBLB, NR4A2, PROB1, LMNTD2, COMT, THBD, STRA6, RGMA, NLGN1, S1PR1, PLAT, SPATS2, SHC2, FLRT2, TOR1AIP1, ELN, ZNF736, PLPP1, FRMD4B, COPZ2, KIF16B, RXFP1, CNKSR3, C17orf67, LXN, MARCKSL1, ARHGAP11A, DDIT3, ICAM1, MDH1B, KLHL13, ITGA3, FOXM1, FLRT3, CAPN2, TYMP, AOPEP, ZNF667, FBXO27, KCNMA1, C6orf132, FBLN2, HAS3, FTH1, PPM1M, SH3BP5, EPHX4, GPR153, ADAMTS5, SEMA4D, RAB3IL1, CNTN4, NREP, PTH1R, ITPKB, SGSH, ANKRD36, GSTM1, BST1, TENM4, PLXNC1, VASN, ANKRD35, TNFSF15, SEPTIN5, FAT3, SLC14A1, RASL11A, PCDHB9, SPTBN2, BARX1, SPC24, LIN28B, SALL1, COL22A1, ST6GAL2, COL4A4, PSCA, PPARGC1A, NEFH, ADAM19, SMC2, LRATD2, THY1, ASAP2, APOL6, NUP155, GLIS2, ZNF395, ADPRH, TPX2, POLR3A, CDH10, TMTC4, TOX2, CHRD, JCAD, SIX3, ADAMTS2, GRIA1, ZNF844, SSR3, LZTS1, LAYN, MT1E, ADAMTS14, TMPO, DGLUCY, KCNK2, ENGASE, TK1, POTEF, SERTAD4, DPY19L2, LAPTM4B, GPX7, FCGRT, ABCA7, TBC1D19, C1QTNF1, PDE3A, TRANK1, WNT5A, ADAMTSL5, SEMA3F, GAS6, LRP4, EPB41L3, CEP78, SGO2, S100A4, LAMA2, PELI2, ARL4C, SH3TC1, JAZF1, SMURF2, MYH15, GALNT10, APBB2, PHLDA2, PIK3R1, HCN2, HSPH1, LDOC1, ALDH1A1, VSTM2L, SLC5A12, AFAP1L1, TGFBR2, PTPRB, SAMD5, POLE, OSTF1, TROAP, CTSO, PCDHGA6, SSBP2, BCAT1, UBE2C, SNCAIP, WDR54, SNAPC2, EPHA4, UBA7, SUSD3, PKIA, PTPRJ, FOSB, CACNA1H, THEMIS2, RBM47, SINHCAF, DPF3, PKIG, PRDM6, MFSD6, FAM171B, PLAU, ABI3, CLCA2, NOTCH1, SCAMP5, STK17B, MYEOV, CCDC86, CCN1, ZNF503, FBXL14, TNNT1, TMEM132D, SLIT3, MAFB, HGH1, ACTG2, CHST11, KRT8, BLK, NASP, PDE5A, ADAMTS6, HFE, ANKRD36C, NR1D2, TNFRSF11B, CHRNA1, ARHGAP6, ANO9, POSTN, ZBTB46, SOX4, PRICKLE3, NFATC4, PXDN, FAM171A2, FAM20C, GPT2, ASXL3, IGFN1, ADGRE5, BRIP1, SYDE2, GALNT17, SLC16A5, SIK1, CHCHD2, SOCS3, B3GNT8, ME1, LMNA, CYP51A1, MEGF9, MAPK8IP3, TIE1, SPATA13, NALF1, THAP3, CELF2, TTL, SEC31B, VCAM1, CREB5, KIF3A, SLC38A5, PDK1, DCK, TACC2, NIPAL2, CCNA2, NFE2, LCOR, FLNB, PAX3, JDP2, MME, FOXC2, FAIM2, CNN1, TSPAN14, GINS2, ALDH1A3, RHBDF2, WNK3, SLC22A15, AMPH, RGS4, ZNF562, NR5A2, LRRC17, CH25H, RNF182, PRELP, NKD2, STIL, CEBPZOS, ITGA10, PCDHB14, GAL3ST3, TNIK, WEE1, RAB23, RNFT2, SYTL2, GOLGA8A, JUN, FMO3, RPS6KL1, HLA-A, C18orf54, CROT, SPSB2, TTC39B, FABP5, HHAT, CYRIA, LEPR, CCDC125, ALPL, NCAPG, COL18A1, SGO1, DKKL1, NYAP1, C1R, GK, FOXF1, IDNK, ZSWIM5, CADPS2, INSRR, CLMN, DHFR, CENPU, ALDH3A2, MRAS, HDAC4, DCLK2, IDH1, CDC6, MCFD2, DLK1, OPCML, PTGIS, ELFN2, B4GALNT4, TIPE1, ISYNA1, PWWP2B, CDCP1, CDC42EP3, VIM, AEBP1, RNF112, PTPRK, CHPF, SPINK5, MCTP2, OGN, CHI3L2, GFPT2, PODXL, CIDEA, CMYA5, WNT7B, TARBP1, PRR16, CNTNAP3, RPL36A, CUBN, BLM, PVR, GUCY1B1, TRPV4, INHBB, FOXF2, P3H2, ZBED4, LIG1, P2RX6, HES4, VILL, TLR4, UNC13B, RBM43, RND3, CCZ1, PRDM5, PCDH19, CDC14B, PLPP7, CYP4V2, SLC7A11, LRIG3, ADGRA2, GTF2H2, ICAM5, CIP2A, ATP1B1, COL4A6, SHROOM4, PDPN, CALB2, PTPRF, SERINC2, SRR, SREBF1, SYNPO2, EPAS1, PLK1, NDN, FOXQ1, PLXDC2, SACK1H, CD70, CCBE1, TTC39C, IGSF1, CST1, GABRA5, THUMPD3, SLC6A15, ZNF468, PRR14L, LSM4, PCLAF, F10, OMD, PTGER2, PITX1, CRISPLD2, HNMT, TYW3, PTER, TRAM2, HSPB8, CRYZ, FGF14, GCNT2, ARL4D, CEP170, PRKG2, PDE7B, AGPAT5, EVC2, SFMBT2, GNG4, NFIX, CEP55, PKP2, RTKN2, TRIM21, ITGA2, BAG2, GBP1, CCDC150, CPXM1, CDC50B, IFNGR1, ECM2, PDE4DIP, AGTPBP1, AMIGO2, SELENOM, DOCK4, FXYD6, ORC6, NDRG4, CCNJL, SGMS2, BICC1, TNFSF12, ACSS3, SLC17A9, APBB1IP, XPO5, SIRAL2, RNASE1, PLEKHG4B, BCHE, FANCA, PLXNA4, MORF4L2, KIFC3, CHRDL1, SLC44A1, CADM4, FAHD2B, ZNF471, HIF3A, COL14A1, SGK1, E2F8, KREMEN1, TAFA5, SOX21, GLI3, ARL2BP, CPEB2, PROS1, LMNB1, SELENOP, QPRT, S100A16, SOD3, ARPC1B, NAV1, CHL1, CD4, CYB5R2, STXBP2, PYGB, TXNRD1, ACVR1, PATJ, TP53I13, CYFIP2, LITAF, CREG1, EPHA3, C5orf46, GLT8D2, RNF144A, CFH, EGFL7, LMOD1, HHIP, SLC35F2, TFPI, HMGA2, MASP1, SDC4, ARHGEF28, GIPC3, ZNF350, ARHGEF5, AKAP12, PLXNA2, RAPGEF3, OSR2, KRTAP1-5, PTN, PPL, BHMT2, BICD1, ZNF219, ADAM33, CDK6, TRPV2, RASGRF2, LDAF1, EPB41L1, NMNAT2, LHX6, HSBP1L1, LURAP1L, ZC4H2, JAM2, APOE, DLST, LSAMP, ADGRG2, RGCC, RCAN2, TMEM140, MMP1, DLX5, ESPL1, TNFSF9, KCNC3, WIPI1, TOMM7, IL1B, IGFBP2, C1RL, PLPPR3, CST3, KCNA6, ACE, CDC25A, SAMHD1, PTPN3, DLG1, IL1R1, GPRC5B, IFI6, RCAN3, MAML3, FBXL19, PRUNE2, PSD4, MAMDC2, DACT1, SLC37A2, MAD2L1, TRHDE, OSBP2, FANCD2, SLC20A1, CD9, VLDLR, CDK17, IFI27L2, FDX1, NCAPD3, GPR88, CRACD, DEPDC1, HHIPL1, CAV1, TRAM1, PSG4, NEGR1, ALDH5A1, ZNF641, TM4SF1, CORO2A, CACNA2D3, CYP27A1, TRH, ZNF438, HTRA3, NAAA, NDNF, RNF157, TNFRSF1B, ACP2, DYSF, POU3F1, EDN1, GATA3, PLAAT4, AKR1C1, PCOLCE, LDLR, HDAC9, CERS4, GRIA3, RNASEH2A, NLRP2, P4HA3, IGF1, SLPI, TUSC1, TOP2A, SMIM13, KLF4, PRPH2, ZNF525, NUPR1, STEAP1B, SYNPO, RASSF7, ZNF680, CLN8, EREG, SLC30A1, NCAPG2, DIPK2A, DHRS3, ADAMTS18, RAMP1, ST3GAL6, FRY, CPVL, PROSER3, ID1, JADE1, CDYL2, SORCS2, SYNM, CAT, NUSAP1, PRPSAP2, GRIK5, ZBTB47, B3GALNT1, MGP, NCKAP5, BAALC, BEX4, SMS, CYP27C1, PODNL1, SPINT2, ANGPT1, COX7A1, NPAS2, PTPRE, TWIST2, NTM, THBS2, LRRTM1, SLC25A37, RASL12, STAT6, GRIN2D, MOK, MNMIP1, ACHE, NTSR1, RIPK3, PRR11, FSD1, OSBPL6, FURIN, ID2, NRN1, SPTBN1, XXYLT1, ARHGDIB, THNSL2, PLEKHG4, GEMIN8, STX1A, CEP97, NCEH1, MYRF, DRP2, HSD3B7, TNFAIP6, ABI3BP, ZNF107, TRIM47, OR7D2, KIF26A, IHO1, PALM, KCNQ3, TCEA3, KCNK15, SLC1A5, SEC14L2, PIGP, L1CAM, DPYD, TRIP13, EN1, FMOD, SFI1, RTL8B, GLUL, CYB561, ADAMTS1, FBXO6, FAM131B, TBX3, SERPING1, NR4A1, PITPNM1, CARD6, APOBEC3B, RAPH1, MMP13, PKDCC, SLC46A3, ENOX1, SNORC, PLAAT3, MPPED2, FUOM, SP140, INHBA, TTK, SLC39A8, MRPL17, NAALADL1, GYG2, CPXM2, EMP2, PCBP3, SULT4A1, BEGAIN, PCDH7, FER1L6, PXK, C11orf87, FBLN7, CDH13, SNTB1, NCAPH, WDR62, NINJ1, DBF4, FAM167A, MFSD1, SYBU, COL12A1, ADAM23, ZNF717, METTL25B, TGFBR3, RAD51AP1, CFD, PARVB, SECTM1, NUDT19, TRIB1, BOC, ATP6V0A1, ORC1, UHRF2, COL4A2, SHANK2, NQO2, RARRES1, FUT8, FBXO2, PCDHB3, GPR176, F2RL1, NKX3-2, STAC, PCDHB2, GSDMD, IGFBP4, C19orf81, SMPD1, CKS1B, TRIM38, GSR, ALPK1, PPP1R11, STEAP2, DARS2, FTL, DAGLA, BUB1, PPARA, ZMYND8, PHETA2, PPFIBP2, SCARB1, WNT16, PDZRN3, EPSTI1, STATH, ADCY9, NETO2, ASF1B, EFNA5, MFAP4, CDK18, NT5DC2, CTSA, TFAP2A, TMEM47, ADCY5, MMP25, NUAK1, LIPA, LIF, KANK1, DMGDH, SLC4A3, SMIM43, AGPAT1, DEPP1, XRCC2, XAF1, MCM10, SGCD, DRAXIN, MLLT3, APOO, LRRK2, GBGT1, CADM2, OXT, PER3, FHL2, TMEM119, CCND2, ABTB3, PLEKHA1, SLC16A4, CAVIN3, SHF, SOX11, PCDHB13, ZIC2, CDK1, KIF4A, PAPLN, RNF152, MYO1D, WASHC3, PXN, KNTC1, AFF2, PDGFC, APBA1, GCNT1, ISM1, GAA, BLVRB, EMB, SNX21, PPARGC1B, TGM2, EBF3, AGRN, S100A6, KCNK12, CENPV, EBF2, EYA2, CADM1, SPON2, RECK, CDH2, THBS1, PLCD1, CCNB2, KIF2C, SERGEF, MYOCD, PKIB, ZNF365, ANKRD36B, KLHL4, TMSB15A, TBL1XR1, SLC25A27, IGF2BP1, DHRS7, DHCR24, COL17A1, HELLS, SVEP1, MPP4, DUSP10, GBP2, PGAM1, IGFBP6, CD248, PFN2, COL5A1, COL4A5, SLC40A1, ACOT1, LMTK3, RILPL2, EPHB3, PLA2G6, MEIS1, DCC, NTN4, LRRN4CL, DCLRE1B, ZNF185, KIF20B, MMP11, INPP5F, IGF2, ARMC9, NEK9, KCNG1, PCDHA12, ANKRD44, AMH, PGM2L1, PCDHGA12, MKX, CA11, PCDHGA2, PTGFR, VSIR, NMNAT3, MAPK8IP2, NMRK1, PCYT1B, BIRC5, GGH, EPN2, KIF15, MYOM3, SEL1L3, TIMP1, MYO7B, CHST10, CTXN1, CASP1, C2orf92, LAMTOR5, OAS2, FGF13, NRCAM, TTYH1, PGF, STXBP6, KRTAP1-1, GPR132, COL5A3, MMP23B, CDK2, PPP1R13B, QRICH2, TRMT9B, LIN7A, KIF18B, EEF1A2, POLA1, GINS4, ACADS, CACNG7, STMN2, ANGPTL2, TIPARP, ACVRL1, SEMA3B, PNPLA7, MSC, PDLIM3, KLRF2, AHNAK2, PRRX1, BNC1, CEP72, DSEL, KIFC1, ANGPTL4, ZFHX3, AKR1C3, B4GALT1, MYSM1, FOXD4L4, DSP, CAV2, CISH, ECHDC2, SRPX2, F2RL2, MAF, CHI3L1, TOX, SPATA20, PLA2G4A, SLC45A3, MTHFD2L, PBK, PLAC9, FAM111A, RGS5, ITGA5, SLC2A1, DENND5B, RAD1, IFI35, CPQ, DAAM2, OSR1, SLC12A8, CDH4, TBC1D2, FBXW4, ASS1, VANGL2, RARB, SH3RF2, ERCC6L, MCM5, EFNB3, CPNE7, SELENOW, APCDD1, EPHX1, FHOD3, CSDC2, MYC, STK26, SSC4D, EEPD1, CXCL16, BUB1B, INMT, XPNPEP2, IL11RA, GATA6, STAT1, TNFAIP2, ARSG, QSOX1, POR, ELAPOR2, ROR2, TRIM4, EIF3C, TNFRSF10B, DGAT2, MRPL15, APOBEC3G, POC1A, PRKG1, ZFYVE28, PLEKHG5, FBLN1, FAM167B, EYA4, LRRC3, ATP2B1, TEF, KBTBD11, MEDAG, PTGER4, IGFBP5, HAAO, PEAR1, LCTL, ERFE, SULT1C4, SLC4A4, ADRA1D, STK10, SELENOK, GAS1, SH2D4A, GSTM4, KSR1, ACSL4, TP53I11, ATAD5, CHN1, ZNF195, RRM2, TMEM156, WNT2B, SLC15A3, APOL1, NDC1, NQO1, TPST1, STAR, FAM162B, NGF, TMEM160, PKMYT1, ZWILCH, NFASC, SCN2A, KLF2, STMN1, KCNN4, TFAP2C, MCTP1, SATB2, JUP, FGD6, ATP10A, UACA, HMGCR, MOXD1, NRGN, SPHK1, FERMT1, MEGF10, CD55, SHH, PACC1, UTP15, NALCN, EFEMP2, PLPP2, CYP1B1, RCN3, PIK3R3, MYBL2, PLS3, TANK, CEMIP, MEAK7, CYP26B1, SNRPN, LAMA3, LIFR, ARHGAP33, TAPBPL, MEX3A, TLCD2, ZNF711, FLI1, L3MBTL3, FAM107B, CENPK, EBI3, PCDHB10, SSC5D, TOB1, SPATS2L, USF3, DDB2, TMT1A, STOM, PTPRO, JAG1, SIX2, KCNK3, CD37, CACNA2D1, MBOAT2, PPP1R14A, RAB11FIP1, SQSTM1, VWCE, RFLNB, LAMP5, SCHIP1, ANP32E, PPFIA3, HACD1, LTBP4, GSTM2, LDLRAP1, PREX1, SIPA1L3, PDGFD, NOL4L, SLC16A6, CTHRC1, PCSK1N, EPB41L4B, MPP2, ADGRB2, CARMIL2, PEX5L, PFKFB3, MGME1, CD14, GALNT15, CHRM2, PDZD7, ARMH4, FAM222A, ITGA8, SUPT3H, PCDHGA9, NAV2, NUF2, NDRG1, CXCL8, PRXL2C, OLFM2, DCBLD1, PLA2G5, RGL3, ZWINT, LRATD1, MGAT3, ALDH4A1, IQSEC2, NRK, RUNX3, HOXB3, ACP6, TMEM154, GPR3, ALMS1, TRAF1, PLA2R1, WBP4, VASH1, EYA1, ABCC3, PARD3B, GPX1, SPP1, TRO, KATNAL1, DCLK1, SPECC1, PCDHGB6, CELSR2, TIAM2, TSPEAR, TRNP1, FOSL2, ITGA1, ANKRD53, TUBB2B, GAL3ST4, AURKA, SLC25A23, GPC6, MMP19, STARD8, CCDC102B, IRAK3, GALNT7, NFE2L2, NOL3, SHANK3, PAG1, BZW2, MYEF2, CARD16, OLFML3, TFAP2B, TRIM25, LYSMD2, BAG1, ARRDC4, DACT3, FRYL, COL4A1, FGF7, COL10A1, CCND1, PLAAT1, ASRGL1, GDNF, SNX18, PTX3, PARP3, CREB3L2, DLGAP5, ABL2, TRAF3IP2, TNC, GTPBP3, TJP2, CAMSAP1, KIAA0930, RNH1, SPINT1, MTFR2, SLC16A13, CGAS, CDCA8, B4GALT6, PCDH10, KLF7, POMK, CCDC152, PLSCR1, SKA1, F3, DNASE1L1, NOP53, LRBA, PRTFDC1, MAGEB17, PDGFRA, PLEKHO2, SRGAP3, ABLIM1, SYT1, DEPDC1B, ENO2, PPIF, USP11, CDC25B, EXTL1, USP4, PTGES, SULF1, CD74, RASSF4, ATRAID, RIN2, POLD1, WHRN, TBC1D8, FBXL16, LIPG, PPP1R3C, MSH2, WDFY2, LPIN3, PLCB4, TRIM16, PIR, ACOX2, GMDS, RARG, THRB, PARD6G, ITPRIP, EFEMP1, NAP1L3, SLITRK6, CMKLR2, MRGPRF, PNMA8A, DIO2, H2AC6, HACD4, SEC61A2, IFITM2, PCDHGA5, BEST1, PHKG1, PDZRN4, SLC27A3, C1S, SH2B3, RBPJ, NR2F1, MT2A, SLCO3A1, SH2D3A, CPA4, PABPC4L, NPC1, STAT5A, MEST, C3orf52, BCL3, STARD4, SERPINE1, TIMELESS, CCDC68, COL9A3, ALKBH7, CALHM5, ALDH3A1, TRAF3IP3, DIAPH3, COL15A1, C3orf18, TMEM204, CHCHD10, RND2, TMEM151A, TNS2, SHB, KIF22, SPRED3, DNER, NTF4, DCT, SH2D3C, GREM2, PLXDC1, CCDC184, BCL7A, ADGRG1, GINS1, TRIM62, CORO6, MAP3K5, WNT9A, PRR5L, ADGRL1, ZNF391, LGALSL, LOXL4, FJX1, FMNL2, DCN, BRCA1, ADGRL3, REEP6, C1orf21, SLC2A12, SPDL1, CABIN1, ABCA6, GATA2, BHLHE41, UBE2L6, ATP10D, AHR, KIF3C, VEPH1, SLC7A8, MDK, BIRC7, KCNK1, PCDHB4, FILIP1L, HIBADH, PODXL2, CYBRD1, MYLIP, DNMBP, LRRN1, ZNF280D, CXCL1, POLR1E, PMP22, ABCA8, BRD2, CD163L1, ITGB8, TMEM130, DGKG, PRC1, KIF23, ABCB4, CPAP, PDLIM1, C19orf47, NTS, OTUD3, GSN, IRF6, HMOX1, CITED2, ADAMTS12, LSP1, PLAUR, IGF2BP3, CCN5, PKNOX2, TMEM59L, CXCL12, NOVA1, KCTD12, TMEM170B, MYBL1, KIF20A, MMP17, CKAP2, SPAG5, CREBRF, TPT1, LHX8, DMRTA1, PGRMC1, SELENBP1, GLCE, NR2F2, FNBP1L, GABRA3, MCM2, STEAP1, MMP2, COTL1, IGIP, SNRPG, PELI1, FBXO16, CMIP, TMCC3, LONRF2, TOM1L1, MAST4, BNIP3, CASKIN1, KIF11, RIPOR3, NTRK1, METRNL, TET2, QNG1, DTL, SHROOM1, CDKN1C, ECSCR, MX1, SHROOM2, COQ8A, ZCCHC24, EPDR1, CCNB1, ENTPD6, CMKLR1, POLQ, FBXO41, PNP, PCDHA4, PIGL, SQOR, MCAM, ITGB3BP, RAP1GAP2, MAN1C1, NDC80, NNAT, ANKRD29, CLSPN, POU3F3, MGAT5B, FST, NR1H3, NPTX1, HS3ST3B1, HES1, KIF26B, WNT5B, PAICS, MEIS2, CHTF18, SH3TC2, GGT5, GABRG3, INPP4B, IL6ST, PON2, DEPDC7, AGA, ARHGEF19, NECTIN3, KIF21B, TLE6, SERP2, ZNF853, GDF15, BBS9, CARNMT1, TNFRSF25, CENPE, CAMK1G, GULP1, LRRC75B, ARFGEF3, HSPA4L, IL13RA1, PRSS12, UCHL1, SCN4B, TONSL, ADRA2A, GABRE, PMAIP1, DAPK2, PLCL2, NT5DC3, SFRP4, HLA-C, ANLN, PLCXD3, SOX9, SGCE, RAB3D, HMGA1, TIAM1, CACNG8, WWC1, DHX58, SYTL5, PTPN22, AK5, ANKRD1, NTNG2, RGS14, ACOT7, FSIP2, SCN2B, ADAMTSL4, TM4SF20, CTSZ, RECQL4, TBC1D4, PYCARD, MLF1, NPAS1, CTPS2, RAB11FIP4, CLCN5, PLEKHA4, SLC6A17, CNTNAP2, PCDHA10, TBX15, CBX2, KIAA1614, CXXC4, VGF, C3, PCDHB15, MGMT, GHDC, RCBTB2, LYNX1, UCP2, LMBRD1, ARHGAP29, RASD1, PGK1, JAK3, NSD2, COLEC12, CRACR2A, CHRNA9, COL7A1, C2orf66, TOPBP1, HMMR, RELT, RUNX1T1, ITGBL1, TRIM55, ACVR2A, ARHGAP39, CLU, GLI1, RHOJ, GPRC5A, SCRN2, DNAJC15, LRP1B, LPAR1, FAM50B, VAMP5, NRXN2, SAP30, GLDN, TMTC1, BMPER, PDE4D, TNFRSF10D, CDKN2B, SHISA2, KPNA2, RAPGEFL1, ACTN4, DTX3L, ZNF248, MGAT1, NTRK3, C1QL4, DIRAS1, ST6GALNAC5, STK33, DSC3, SLC1A3, OXTR, MMP3, MAP1LC3A, EZH2, ASIC1, ALS2, RPL22L1, GPNMB, MELTF, LRP1, ACSS1, SRGN, IRX3, EFHC2, C21orf58, PCDHAC2, PGAP1, CHD7, ACOT2, IL7R, ANK3, PCDHB8, CDK16, RFC5, MEIS3, SLC9A9, MROH9, ARRB1, GPR85, TMEM220, CYP19A1, CEP250, XYLT1, ADARB1, SMO, UTP25, ASPM, INSYN2B, AKR1C2, CTSK, CBR1, ERRFI1, LYVE1, IFITM3, ACTA2, HR, LOXL2, BMF, NRP2, POMT2, CKAP2L, AQP1, KCNK6, NOX4, HIF1A, GPX3, HIC1, PAMR1, CDT1, POLA2, CARD8, MCM4, LRRC15, CLDN23, BMP4, UNC13A, RNF125, STIM2, PRKD1, NCOR2, ITGB1, CALY, PPAT, POM121, SNX25, B3GNT5, SULF2, KAZALD1, SNAP25, NFE2L3, HSPB1, ST8SIA1, FEN1, TSPAN11, ARSA, CLEC2A, GEN1, IRF2, SPTLC3, PRDM8, PENK, NPIPA5, DUSP4, HAND2, RORB, ETV4, HYCC1, EVI5L, TEDC2, ADCY4, GAP43, GREM1, MET, IGSF8, LY6E, IL7, CENPF, LTBR, GNAZ, IL18R1, NLK, ANOS1, EMCN, CSF1, POU6F1, KCNA1, TMBIM1, MOCOS, FIBCD1, CLEC11A, CCDC8, ARHGAP18, SUSD5, BDKRB2, LUM, DSG2, CDC20, PID1, TMEM121B, TACC3, HSPA2, ARNT2, POPDC1, IL11, A4GALT, CENPO, HTATIP2, TDP1, MR1, MGLL, AP1S3, SKIL, MDGA1, BRI3BP, DNMT1, FOSL1, GPC4, KIAA1549L, GPX4, ZNF558, ELAVL2, PITX2, FAM180A, IFFO2, FBXO4, ENO1, HIVEP3, CYP39A1, SERPINB1, ZNF697, EGR1, CLDN1, CACNA1C, ADGRL4, KIRREL3, CEBPD, CSMD2, ALDH2, DOP1B, HDAC5, PSG5, RDH10, AQP3, E2F7, NTN1, PHKA1, VSTM4, FAM20A, SEMA7A, MAB21L2, SORL1, MKI67, SCN9A, ADAMTS16
